Gene lists read by software from the paper's tables and supplementary files (Rummagene). Names were converted to human gene symbols, whatever the organism studied; row order is not kept.

Genes (15): ACKR2 ARHGEF15 BAG6 BRI3 C6 C6orf47 C9 DIO2 ENPP3 F5 HMX1 MAB21L3 PLEKHM1 RLN2 UBA7
Column: ijms-27-00196.nxml-Table_1-TMA_Spot

Paper: PMC12785557
